Paper: PMC6190545
Source: Rummagene, which extracts columns of genes from supplementary tables. Genes are given as human symbols even where the study used another organism, and not in the table's order.

Column: 13000_2018_758_MOESM4_ESM.docx-0-Gene
Caption: 11 nonsynonymous SNVs, 2 frameshift insertions and 2 inframe deletions (Table 2, Additional file **4**)  Table S4. Variants identified in Langerhans cell sarcoma. (DOCX 17 kb)
Genes (26): ACTL6B, ADAD2, ADGRE2, ARID1A, ARMCX4, BCR, BIN1, C19orf47, CADM2, CAMTA1, DNAJB12, EP400, FMN2, FOXD4L3, HDDC2, HLA-A, KMT2C, KRAS, KRTAP4-7, MUC12, NCOR1, NOTCH1, SHROOM4, SLC22A12, TMEM200A, TRPV4

Column: 13000_2018_758_MOESM2_ESM.docx-0-Gene
Caption: filtering, there were 4 remaining nonsynonymous SNVs, 1 stopgain, and 3 inframe deletions (Table **2**)  Table S2. Variants identified in follicular lymphoma. (DOCX 16 kb)
Genes (9): BCL2, CDKN2A, ERBB2, IL2, KMT2D, MLLT3, MN1, PDE4DIP, SMARCA4

Column: 13000_2018_758_MOESM1_ESM.docx-0-Gene
Caption: tumor burden was estimated at 90% and 20–30% with median depth of read of **1**  Table S1. Variants identified in both follicular lymphoma and Langerhans cell sarcoma. (DOCX 16 kb)
Genes (9): ARHGAP26, ATM, CREBBP, KMT2D, PDE4DIP, PMS2, SPECC1, SPEN, ZNF384

Column: 13000_2018_758_MOESM3_ESM.docx-0-Gene
Caption: in the LCS. None of the variants were considered deleterious (Table 2, Additional file **3**)  Table S3. Variants demonstrate a loss of heterozygosity during transformation from follicular lymphoma to Langerhans cell sarcoma. (DOCX 16 kb)
Genes (14): HEATR4, IL17RC, KCNH2, KRT32, KRTAP5-5, NUGGC, PCDHB8, PLEKHG5, PREX1, PTX4, RGS3, SLC9C1, SPOCD1, TACSTD2
